Paper: PMC3258457
Source: Rummagene, which extracts columns of genes from supplementary tables. Genes are given as human symbols even where the study used another organism, and not in the table's order.

Column: v1.xml-Table_II-Gene_LDA; v1.xml-Table_III-Gene_RQDichotomized_by_the_Median
Genes (8): NTRK3, BDNF, NGF, NTRK1, EGFR, NTRK2, NGFR, IGF1R
